Paper: PMC2808422
Source: Rummagene, which extracts columns of genes from supplementary tables. Genes are given as human symbols even where the study used another organism, and not in the table's order.

Column: v1.xml-Table_1-Gene_Symbol
Genes (29): CKAP2, ZWINT, H2AZ1, MELK, BUB1B, RRM2, CENPA, PCLAF, TTK, CEP55, NME1, RACGAP1, BIRC5, CCNB2, KIF23, EZH2, CCNB1, TK1, SQLE, DLGAP5, ANLN, NEK2, BUB1, CCNE2, NUSAP1, MCM2, CENPF, TOP2A, CDKN3
